Paper: PMC13621481
Source: Rummagene, which extracts columns of genes from supplementary tables. Genes are given as human symbols even where the study used another organism, and not in the table's order.

Column: TPG2-19-e70312-s001.xlsx-O_alta-Chromosome_scaffold_in_Oryza_species; TPG2-19-e70312-s001.xlsx-O_grandiglumis-Chromosome_scaffold_in_Oryza_species
Genes (14): C4A C2 C6 ACKR2 CENPX UBA7 USE1 C7 DIO2 C3 C5 C12orf57 C9 MAB21L3

Column: TPG2-19-e70312-s001.xlsx-O_latifolia-Chromosome_scaffold_in_Oryza_species
Genes (13): C4A C3 C5 DIO2 C7 USE1 C12orf57 CENPX C2 MAB21L3 UBA7 C6 ACKR2
